Paper: PMC3945961
Source: Rummagene, which extracts columns of genes from supplementary tables. Genes are given as human symbols even where the study used another organism, and not in the table's order.

Column: v1.xml-Table_2-Gene
Genes (9): JAZF1 MSMB HNF1B DAB2IP LMTK2 EHBP1 SLC22A3 CTBP2 KLK3
